Gene lists read by software from the paper's tables and supplementary files (Rummagene). Names were converted to human gene symbols, whatever the organism studied; row order is not kept.

Genes (8): ERG FLT3 DNMT3A BAALC NPM1 TET2 MECOM MN1
Column: cmo-7-2013-181.nxml--Molecular_abnormality
Caption: remission as curative therapy. A summary of selected reported mutations to date is in **Table 2**  Molecular abnormalities with prognostic value in normal cytogenetic AMLFLT3NPM1CEBP alphaDNMT3AIDH1 or 2TET2EVI1ERGMN1BAALC

Paper: PMC3748090
